Gene lists read by software from the paper's tables and supplementary files (Rummagene). Names were converted to human gene symbols, whatever the organism studied; row order is not kept.

Genes (8): BDNF, CNTF, FGF2, GDNF, IGF1, IGF2, NGF, PTN
Column: fbioe-08-584823.nxml--Molecule
Caption: been tested to improve the molecular environment for the regenerating axons, are shown in **Table 3**  Baseline protein levels of the most important molecules involved in the regeneration process and doses employed to obtain a favorable regenerative environmentPreclinical trialsNGFBDNFNT3GDNFIGF1IGF2FGFCNTFPTNClinical trials

Genes (7): BDNF, CNTF, GDNF, IGF1, IGF2, NGF, PTN
Column: fbioe-08-584823.nxml--Nt_Factor

Paper: PMC7670549
